Paper: PMC8894509
Source: Rummagene, which extracts columns of genes from supplementary tables. Genes are given as human symbols even where the study used another organism, and not in the table's order.

Column: 12672_2022_466_MOESM2_ESM.xlsx-POLE_MSI-up-regulated_genes-Unnamed_0
Caption: Additional file2: Table 1. Upregulated genes in POLE and MSI groups compared with Other ECs
Genes (1132): AAGAB, ABHD15, ABHD17A, ABHD5, ABR, ACADS, ACAP1, ACAT1, ACBD5, ACD, ACLY, ACO1, ACSF3, ACTB, ACTG1, ADAM22, ADAM9, ADAP1, ADAT1, ADGRG5, ADH4, ADH5, ADM, ADNP2, ADORA2B, ADPRM, AEN, AFG2B, AGAP2, AGR2, AJM1, AKAP5, AKIP1, AKR1A1, ALAD, ALDH9A1, ALDOA, ALG12, ALG2, ALG9, ALKBH5, AMBP, AMH, AMIGO2, ANGPTL4, ANGPTL6, ANKHD1-EIF4EBP3, ANKRD11, ANKRD13B, ANKRD22, ANKRD24, ANKRD37, ANXA1, ANXA2, ANXA5, AOC2, AP1B1, AP1G1, AP1S3, AP2A2, AP2B1, AP3D1, AP4E1, APBA3, APOBEC3H, APRT, ARFGAP3, ARFIP2, ARHGAP15, ARHGAP19, ARHGAP45, ARHGAP9, ARHGEF18, ARL4D, ARL6IP5, ARLN, ARPIN, ARPP19, ARRDC4, ARRDC5, ARSD, ASPHD2, ATMIN, ATP2A3, ATP2C2, ATP5F1D, ATP5IF1, ATP6V0D1, ATP6V1B2, ATP8B3, ATPAF2, ATXN10, B3GALT9, B3GNT4, B4GALNT3, BAHCC1, BAIAP2L2, BBC3, BCAR1, BCL11B, BCL2A1, BEX5, BHLHA15, BHLHE22, BLOC1S6, BMP2, BNIP3, BNIP3L, BORCS6, BRCA1, BRI3BP, BTBD2, BTLA, BUB3, C11orf71, C15orf61, C16orf54, C16orf95, C18orf32, C19orf25, C19orf73, C1QBP, C22orf39, C9orf152, C9orf40, CA5B, CACTIN, CALHM6, CALM3, CALML4, CAPN8, CAPZB, CASP3, CBARP, CBFB, CCDC107, CCDC116, CCDC117, CCDC125, CCDC183, CCDC25, CCDC43, CCL11, CCL13, CCL22, CCL3, CCL4, CCL5, CCND1, CCR10, CCR2, CCR4, CCR5, CCRL2, CCSER2, CD101, CD2, CD244, CD247, CD27, CD274, CD3D, CD3E, CD3G, CD44, CD6, CD7, CD70, CD79A, CD80, CD8A, CD96, CDC45, CDC6, CDCA2, CDCA7, CDHR5, CDKN1A, CDPF1, CDT1, CELA3A, CELA3B, CENPM, CENPN, CENPP, CEP78, CERKL, CES2, CES3, CFD, CFL1, CHADL, CHAF1A, CHAF1B, CHDH, CHMP1A, CHMP7, CHP1, CHST3, CIB1, CIMAP1D, CIMIP2A, CITED4, CKLF, CLDND2, CLEC12A, CLN6, CLN8, CLPP, CLSPN, CMC2, CMPK1, CNN2, COASY, COG8, COL17A1, COMMD4, COMT, COPS3, COQ2, COQ5, COQ9, CORO1A, CORO1C, COX10, COX15, COX18, COX4I1, CPNE7, CRADD, CREB3L1, CRELD2, CRLF3, CRTAM, CRYL1, CSK, CSNK1G2, CSNK2A2, CTCF, CTDNEP1, CTDSPL, CTLA4, CTNNAL1, CTSW, CTU2, CXCL11, CXCL13, CXCL9, CXCR3, CXCR5, CXCR6, CYB5B, CYB5R4, CYFIP1, CYGB, CYP27B1, CYSRT1, DAP, DAPK3, DAZAP1, DCAKD, DCPS, DCTD, DDAH1, DDB2, DDIT4, DDX19A, DDX23, DECR2, DFFB, DHFR, DHODH, DHRS13, DHRSX, DHX38, DHX8, DIAPH1, DIS3L, DLAT, DLX5, DMRTA2, DOCK5, DOHH, DOK1, DOK2, DOK3, DOLPP1, DOT1L, DPM2, DPP7, DPP9, DPY19L1, DTL, DTYMK, DUS2, DUS3L, DUSP4, DYNC2I2, E2F4, EAF2, EDEM1, EEF2, EEF2KMT, EFL1, EHMT1, EI24, EIF1, EIF2S1, EIF5A, EIF5AL1, ELAC1, ELAC2, ELAPOR1, ELL3, ELP5, EMC6, EMC8, EN2, ENDOG, ENO1, ENO2, ENOPH1, ENTR1, EOMES, ERGIC1, ERI1, ERO1A, ESCO2, ETFA, ETFDH, ETHE1, EXOC1L, EXOC3L1, EXTL3, F12, F5, FA2H, FADS2, FAM120A, FAM120AOS, FAM13A, FAM151B, FAM219B, FANCA, FANCC, FANCI, FASLG, FBLN7, FBXL8, FBXO22, FBXO6, FBXO7, FBXW2, FBXW5, FCMR, FCRL3, FCRL5, FCRLA, FDFT1, FDXACB1, FDXR, FEM1A, FEN1, FGFBP2, FGL1, FH, FICD, FKBP15, FLCN, FLII, FMO1, FMO5, FN3K, FOSL1, FOXA2, FOXC2, FOXD2, FOXD4, FOXL1, FOXP3, FSCN2, FTH1, FXN, FXR2, FZR1, GALNT10, GALNT12, GALNT7, GALR3, GAMT, GANC, GAPDH, GAS2L1, GAST, GBE1, GBP5, GCAT, GCH1, GCHFR, GDF15, GFI1, GGACT, GID4, GINS2, GINS3, GLE1, GLG1, GLOD4, GLRX2, GLTPD2, GLYATL3, GMIP, GMPPB, GNA11, GNA14, GNB1, GNPDA1, GNPNAT1, GOLGA1, GOLGA3, GOT2, GP1BA, GPAT3, GPHN, GPI, GPR171, GPR174, GPR25, GPR68, GPT2, GPX4, GRAP2, GRHPR, GRIN1, GRIN3A, GRM2, GRPEL1, GSKIP, GSR, GTF2F1, GTSE1, GULP1, GZMA, GZMB, GZMH, GZMK, GZMM, HACD3, HADH, HARBI1, HAS3, HASPIN, HAUS2, HCST, HDAC10, HDHD5, HEATR3, HERC3, HES4, HES5, HEXB, HEXIM2, HHIP, HILPDA, HINT1, HK2, HMBS, HMG20B, HMGN5, HMOX2, HMX2, HMX3, HNF1A, HNF4G, HOXA10, HOXA11, HOXA9, HOXC10, HOXC11, HOXC9, HPX, HSBP1, HSD11B1, HSD17B1, HSD17B2, HSDL2, HSPA4L, HSPA8, HYKK, ICAM3, ICMT, ICOS, IDH1, IDNK, IFNG, IGFL2, IGLL5, IL12RB1, IL18BP, IL1A, IL21, IL21R, IL27, IL2RA, IL2RB, IL2RG, IL9R, INSIG1, IRF4, IRX5, ITGAE, ITGB7, ITK, ITPK1, IVD, JAKMIP1, JMJD6, JMJD7, JOSD1, JSRP1, KCNMB1, KCNN2, KCNRG, KCTD14, KCTD9, KDM4B, KHSRP, KIAA0586, KIF13B, KIF1C, KIR2DL4, KISS1R, KLHL18, KLHL22, KLRC4, KLRC4-KLRK1, KLRD1, KLRK1, KNL1, KPNB1, L3MBTL2, LACTB, LAG3, LAIR2, LAMTOR1, LAX1, LBX2, LCK, LCP2, LDHA, LDHD, LDLR, LEFTY1, LEO1, LEPROTL1, LFNG, LGALS1, LILRB3, LILRB5, LIMD1, LIPM, LMF2, LMNB1, LMNB2, LMNTD2, LMOD3, LNPK, LONP1, LPCAT2, LRRC20, LRRC26, LRRC57, LRRC59, LSM7, LTA, LY6G5C, LY9, LYG1, LYPD5, LYSMD2, LYZ, MALL, MAMDC4, MANEAL, MAP1LC3B, MAP2K1, MAP2K3, MAP2K4, MAPK1, MAPK11, MAPK12, MAPK6, MAPK8IP2, MAPK9, MBD3, MCM5, MCPH1, MCUB, ME2, MED11, MED16, MED18, MED31, MEI1, MESD, METAP1, METTL16, MEX3D, MFAP1, MFSD12, MIER2, MKNK2, MKRN2OS, MLKL, MLX, MND1, MNX1, MOB3A, MON1B, MPDU1, MPG, MPHOSPH6, MPI, MPND, MRM3, MRPL16, MRPL23, MRPL40, MRPL41, MRPL50, MRPL54, MRPL57, MRPS27, MRPS34, MS4A1, MSANTD3, MSH4, MST1R, MSX1, MTA2, MTCH2, MTFP1, MTHFD1, MTMR6, MTUS1, MUC5B, MVD, MYEOV, MYO19, MYO1C, MYO5C, MYOM2, MZB1, NAA35, NAE1, NAGA, NANS, NCAPD3, NCAPH2, NCBP1, NCKIPSD, NCLN, NCOR1, NCR1, NDUFA6, NDUFAF1, NDUFB10, NDUFC1, NDUFS7, NEK6, NELFB, NFATC3, NIPA1, NIPSNAP3A, NKG7, NKX2-2, NLE1, NLRC3, NLRX1, NMNAT1, NMRAL1, NOCT, NOL3, NOP10, NPDC1, NPM2, NR4A2, NRN1, NSF, NT5DC1, NT5E, NTAN1, NTMT1, NUDT18, NUDT2, NUDT6, NUDT7, NUGGC, NUP188, NUP50, NUTF2, NXPE2, OAZ1, OAZ3, OCIAD2, OGFOD1, OIP5, ONECUT1, ONECUT3, OR51E1, OR51E2, OSGIN1, OSTF1, OXCT1, P2RX1, P2RY10, P2RY8, PACSIN2, PANO1, PAQR4, PARD6A, PARP16, PARVG, PAX6, PBK, PCED1B, PCK2, PCLAF, PCNA, PCSK4, PCSK9, PDCD1, PDCD1LG2, PDE12, PDHX, PDK3, PDP2, PDXP, PDZD8, PEX11G, PEX12, PEX39, PEX7, PFKFB1, PFN1, PGAM1, PGAM5, PGP, PHF5A, PHF7, PHKB, PHLDA2, PHLPP2, PHPT1, PIAS4, PIK3R3, PIP5K1C, PKD1L1, PKDCC, PKDREJ, PKM, PKN3, PLA2G10, PLA2G3, PLCXD2, PLD5, PLD6, PLEKHH3, PLEKHJ1, PLEKHM1, PLIN3, PLXNB2, PMM1, PMPCA, POC1B, POC1B-GALNT4, POFUT3, POLDIP3, POLE3, POLH, POLR2E, POLR3GL, POLR3H, POLRMT, PPA2, PPFIA3, PPM1M, PPME1, PPP2R1B, PPP2R5D, PPP3CC, PPP6C, PPP6R2, PRCD, PRDM12, PRDM8, PRF1, PRKCH, PRODH, PRPF8, PRPS2, PRSS53, PRTN3, PSMB6, PSMC3IP, PSMD7, PSME3, PSPN, PSTPIP1, PTBP1, PTGR3, PTPA, PTPN22, PTPN7, PTPN9, PTPRC, PYGB, PYHIN1, QNG1, R3HCC1, R3HDM4, RAB11A, RAB1B, RAB26, RAB27A, RAB37, RABL6, RAD23B, RAD51, RAD51D, RANBP3, RAPH1, RASAL3, RASSF5, RASSF6, RBBP7, RBM18, REEP5, REEP6, RELL2, RETREG3, RETSAT, RFWD3, RGL4, RGR, RHBDD3, RHBDL1, RHOA, RHOH, RIMKLA, RIN1, RMDN3, RNASEK, RNF126, RNF14, RNF166, RNH1, RNPEP, RPA1, RPL13, RPL22L1, RPL7A, RPS15, RPS27L, RPS6KA1, RRM1, RRM2, RRP7A, RSPRY1, RTF1, RTN4IP1, RTP5, RUNDC1, S100A10, S100P, S1PR4, SALL1, SAP30, SAPCD2, SAR1B, SASH3, SAT2, SCAMP4, SCD, SCGB2A2, SCIMP, SCO1, SDC1, SDCBP2, SEC16A, SELENON, SESN2, SF3A2, SF3B2, SF3B3, SFMBT2, SFN, SFXN1, SGCB, SGTA, SH2D1A, SH3GL1, SHMT1, SHPK, SIGLEC11, SIGMAR1, SIRPG, SIRT6, SIT1, SKA1, SLA, SLA2, SLAMF1, SLAMF6, SLAMF7, SLAMF8, SLC12A2, SLC25A1, SLC25A11, SLC25A30, SLC25A4, SLC25A45, SLC27A2, SLC27A4, SLC31A1, SLC35A4, SLC38A7, SLC39A3, SLC68A1, SLC6A14, SLC6A6, SLC7A11, SLC7A6OS, SLC9A1, SLCO4A1, SLX4, SMC1A, SMDT1, SMIM31, SMYD4, SNAI3, SNAPC2, SNRNP25, SNX20, SOAT1, SOWAHD, SP140, SPATA2L, SPDEF, SPN, SPOUT1, SPRYD7, SQOR, SREBF1, SREBF2, SRMS, SRR, STARD5, STAT4, STIM1, STIM2, STK11, STT3A, SUCLG2, SURF1, SURF4, SVIP, SYAP1, SYNJ2BP-COX16, SYTL1, TAF15, TAF9, TALDO1, TANGO6, TATDN3, TBX21, TCF19, TCF25, TCF3, TCL1A, TCN1, TEP1, TESPA1, TEX264, TFF1, TFF3, TGFBR3L, THAP11, THEMIS, THOP1, TIGAR, TIGD3, TIGIT, TIMM13, TIPIN, TIRAP, TK2, TKFC, TLE6, TMED6, TMEM106C, TMEM141, TMEM144, TMEM150B, TMEM210, TMEM220, TMEM238, TMEM268, TMEM38B, TMEM62, TMOD3, TMSB4X, TNFRSF10B, TNFRSF13B, TNFRSF17, TNFRSF9, TNFSF12, TNFSF9, TNIP3, TOLLIP, TOP3A, TOR1A, TOR1B, TOX3, TP53I13, TP73, TPI1, TRABD, TRADD, TRAF3IP3, TRAPPC2L, TRAPPC5, TRAT1, TREH, TRIM2, TRIM3, TRIM35, TRIM36, TRMO, TRMU, TRPM2, TRPM4, TRPM6, TSHZ1, TSKU, TSLIG3C, TSPO, TSR1, TSTD3P, TTC19, TTC24, TTC38, TTI2, TTLL11, TTLL12, TTLL13, TUBG1, TUBGCP4, TUBGCP5, TXLNA, TXN2, TXNDC17, TYMS, UAP1L1, UBASH3A, UBE2G1, UBE2K, UBQLN1, UBR1, UBR7, UBXN6, UCK1, UCN, UFSP2, UGDH, UHRF1, ULBP1, ULBP2, UQCR11, UQCRQ, USB1, UTP4, VCP, VDAC1, VMAC, VPS18, VPS25, VPS26B, VPS26C, VPS37A, VPS4A, VPS53, WDR1, WDR18, WDR76, WHAMM, WNK4, WRAP73, WSB2, WWP2, XIRP1, XRCC6, YWHAE, YWHAH, ZBED1, ZBED4, ZBTB32, ZBTB7A, ZC3H12D, ZC3H18, ZCCHC4, ZDHHC7, ZG16B, ZNF221, ZNF232, ZNF367, ZNF385B, ZNF395, ZNF491, ZNF510, ZNF557, ZNF57, ZNF575, ZNF586, ZNF597, ZNF683, ZNF79, ZNF816, ZNF831, ZNF888, ZSWIM7, ZZEF1

Column: 12672_2022_466_MOESM2_ESM.xlsx-Other_up-regulated_genes-Unnamed_0
Caption: Additional file2: Table 1. Upregulated genes in POLE and MSI groups compared with Other ECs
Genes (789): AARD, ABCA1, ABCA13, ABCC5, ABCF3, ABO, ACKR3, ACTRT3, ACVR1B, ACVR2B, ADAM32, ADAMTS14, ADAMTS15, ADCY9, ADD2, ADGRG2, ADGRL2, ADHFE1, ADNP, AGBL4, AIG1, AKAP8L, ALK, ALKBH3, ALPL, AMPD2, ANKRD30BL, ANKRD33, ANKRD34B, ANKRD45, ANKRD6, ANKRD7, ANO2, ANO5, AOC1, AP3B2, ARHGAP23, ARHGAP36, ARHGEF17, ARHGEF4, ARID5B, ARK2C, ARL10, ARL14EPL, ARMC8, ARMCX1, ARMCX2, ARMCX4, ARSG, ASAP3, ASS1, ASTN1, ASXL1, ATAD3C, ATF6B, ATF7IP, ATF7IP2, ATL2, ATP1B2, ATP2B3, ATR, BBS10, BCAM, BCL6, BCORL1, BEND7, BEX2, BEX4, BHMT2, BLCAP, BMF, BMP7, BNC1, BRD8, BTBD17, BTC, C10orf53, C1GALT1C1L, C1QTNF3, C2orf68, CA3, CACHD1, CACNA1A, CACNA2D3, CACNG4, CACNG6, CACNG8, CACUL1, CAPN5, CASP10, CATSPERT, CBFA2T2, CCBE1, CCDC158, CCDC181, CCDC50, CCNL1, CCNY, CD22, CD47, CDC42EP3, CDH22, CDH6, CDK5RAP1, CDKAL1, CDKL2, CDKN1C, CDKN2A, CDKN2B, CEACAM19, CELF4, CEP164, CEP68, CFAP20DC, CFAP54, CFAP91, CFB, CFI, CHCHD5, CHD4, CHD7, CHL1, CHODL, CHRNB4, CHST15, CLCN4, CLCNKA, CLCNKB, CLDN16, CLDN6, CLDN9, CLIP4, CMTR1, CNKSR2, CNTFR, COA5, COL11A2, COL25A1, COL9A1, COL9A2, COLEC10, COLQ, CPAMD8, CPNE1, CPVL, CPXM2, CRABP2, CRB2, CRTAC1, CTCFL, CTDSP2, CTSF, CUZD1, CYBRD1, CYP26C1, CYP2R1, CYTL1, DCAF12L1, DCAF4, DCAF8, DDX25, DDX27, DEFB124, DEGS1, DEUP1, DGAT2, DHX57, DLG1, DLGAP3, DMGDH, DNAH17, DNAH2, DNAJB11, DNAJC18, DNMT3A, DOK5, DPY19L4, DRC11, DRD2, DROSHA, DSTYK, DTNA, DYDC2, DYRK1B, DYRK2, DZIP1, E2F5, EDA, EFHC2, EFNA1, EFNB2, EHHADH, EIF1B, EIF5A2, ELMO2, EMID1, EML1, ENPP2, EPC2, EPHA4, EPHB2, EPM2AIP1, ERAS, ERP27, ERVMER34-1, ESYT3, ETNK2, EXO5, EXT1, EYA4, FAM110B, FAM133A, FAM171A1, FAM20A, FAM24B, FAM3B, FAM43B, FAM50B, FAM90A1, FAXDC2, FBN3, FBXL2, FCER1A, FER1L5, FEZ2, FGD5, FGF12, FJX1, FNBP1, FOXN1, FOXO4, FOXO6, FOXP4, FRMPD1, FSTL4, FUZ, FXR1, FXYD7, GABRA3, GABRE, GABRG3, GABRQ, GAL3ST3, GALC, GALNT13, GALNT8, GAS7, GCK, GDF11, GFOD1, GGT7, GLP1R, GON4L, GPR143, GPR156, GPR158, GPR173, GPR26, GPRC5B, GPRIN2, GRIK5, GSTM2, GTF3C2, GTF3C3, HCAR1, HCN4, HDX, HEATR4, HENMT1, HGSNAT, HIF3A, HIVEP2, HMGCLL1, HOXB2, HOXB3, HOXB4, HOXB7, HOXB8, HPDL, HRNR, HS6ST1, HSPA1A, HSPBAP1, HTR1E, HTR2C, HUNK, HYDIN, ICE1, IFI6, IFITM1, IFT122, IFT172, IFT52, IFT57, IFT70A, IGDCC3, IGF1R, IGFBP2, IGFBPL1, IGSF1, IGSF3, IKBKB, IL36R, ING4, INPP4A, INTS3, IQSEC3, IRF2BPL, IRS2, JAK1, JMY, KALRN, KANSL3, KAT6B, KATNAL2, KAZN, KBTBD12, KCND1, KCNJ12, KCNK9, KCNMB3, KCNS1, KCNT1, KCNT2, KHDC4, KIAA2012, KIF1B, KIF6, KLC4, KLF12, KLHDC8B, KLHL24, KLHL5, KLK6, KLK7, KLK8, KRABD4, KSR1, L3MBTL1, LAMC3, LANCL2, LDAH, LDHC, LDOC1, LGALS3BP, LIFR, LIPJ, LIX1, LNP1, LOXL4, LPAR3, LRCH2, LRCH3, LRRC34, LRRC4C, LRRC9, LRRIQ1, LRRN1, LRRN2, LSG1, LY6K, LYPD6B, MAB21L4, MACC1, MAG, MAGEA10, MAGEA11, MAGEA4, MAGED2, MAGEH1, MAGI2, MAP3K12, MAP3K13, MAP3K8, MAP4K3, MAPK10, MB21D2, MBD4, MBOAT2, MCOLN3, MECOM, MECP2, MEIG1, MEIS1, MEST, METRNL, MFAP2, MFN1, MFSD6L, MGAT3, MKRN3, MLF1, MLH1, MOBP, MPV17L, MRE11, MROH7, MS4A15, MSANTD4, MUC20, MUC4, MX2, MYCL, MYLK4, MYNN, MYOD1, MYOZ1, MYT1, NANOS1, NAPB, NBPF4, NBPF6, NCKAP5L, NDRG2, NDST3, NDUFAF7, NECTIN4, NEFH, NELFCD, NELL1, NEO1, NFATC4, NFE2, NGB, NHLRC1, NINL, NIPBL, NLGN1, NMT2, NOL4L, NOVA1, NOX5, NPR1, NPR2, NPTX2, NPY, NR1D2, NR2F6, NRAP, NRBP2, NRG2, NRXN3, NSMCE2, NSUN7, NTF3, NUAK2, NUPR2, OAF, OGT, OR56A3, OSBPL2, OSER1, OTOG, OXGR1, PABPC1L, PAGE2, PAIP2B, PALD1, PALM3, PANK2, PAPLN, PARD3B, PBX2, PCDH10, PCDHB1, PCED1A, PCK1, PCMTD2, PCSK1N, PCYT1A, PDE6B, PDZD2, PFKM, PGS1, PHACTR1, PIK3CA, PLAG1, PLAGL2, PLD3, PLTP, PNMA1, PNMA3, PNMA8B, POGLUT1, POGZ, POU2F3, PPARGC1A, PPP1R14C, PPP1R21, PPP2R3A, PPP4R4, PRAF2, PREX1, PRICKLE2, PRIMA1, PRKCE, PRKCI, PRMT8, PRNP, PROKR2, PRRT4, PRSS1, PRSS12, PRSS21, PRTFDC1, PTBP2, PTGS1, PTP4A3, PTPN2, PTPN5, PTPRM, PTPRT, PTPRU, PTX3, R3HDM2, RAB40A, RAB5B, RAE1, RAI2, RALGAPB, RASL11B, RASSF10, RB1CC1, RBM38, RBM39, RBM6, RBMS1, RBP1, RECQL5, RELN, RERE, RGN, RGS22, RGS6, RGS9, RHOQ, RIN2, RIOX1, RMP64, RNF114, RNF146, RNF150, RNF182, RNF19A, RNF212, RNF32, RNF44, RNLS, RPRD1B, RPS6KA6, RRAGA, RRAGB, RSPO4, RTF2, RTL5, RTP4, RUFY3, RYK, RYR1, SALL4, SAMD12, SAYSD1, SCAND3, SCN11A, SCN3B, SCN5A, SCN8A, SCNN1G, SCRN1, SDK1, SDK2, SDR16C5, SDR42E1, SEC14L4, SEMA4C, SEMA6D, SENP2, SENP5, SERP2, SETDB1, SFRP5, SHROOM4, SIRT5, SKIC3, SKIL, SLC12A5, SLC13A5, SLC19A3, SLC20A2, SLC22A15, SLC22A16, SLC22A17, SLC23A2, SLC25A12, SLC25A27, SLC30A6, SLC35F5, SLC35H1, SLC45A4, SLC6A11, SLC6A15, SLC7A10, SLC7A4, SLC7A8, SLC8A1, SLC9C2, SLCO3A1, SLCO6A1, SLFN13, SLITRK4, SMC1B, SMIM5, SNED1, SNX12, SOS1, SOX12, SOX30, SPACA6, SPAG16, SPAG17, SPAG6, SPATA2, SPATA31H1, SPMIP5, SPMIP8, SPON1, SRCIN1, SRSF6, SSBP3, SSC4D, SST, SSTR1, STK38, STON1, STOX2, STX16, STXBP1, SULT1C4, SULT4A1, SUMF1, SUPT7L, SUSD3, SUSD4, SVOPL, SYNGAP1, SYNGR1, SYT11, SYT13, SYT14, SYT17, TAF1B, TANC2, TARBP1, TBL1XR1, TCEA2, TCEAL5, TCP10L, TDRP, TEAD2, TEAD3, TENM4, TESMIN, TGFBR3, TGIF2, THADA, THBS3, THRB, THSD4, TIAM1, TM9SF4, TMCC2, TMCO1, TMEFF2, TMEM108, TMEM132C, TMEM150A, TMEM163, TMEM41A, TMEM63C, TMEM67, TMTC1, TNFSF10, TNK2, TOGARAM1, TP53TG3D, TPST1, TRAM1L1, TRIM17, TRIM58, TRIT1, TRO, TRPC1, TRPM5, TSNARE1, TSPAN6, TSPAN7, TTC14, TTC17, TUBB2B, TUNAR, TYW2, UBE2E2, UBXN7, UCHL1, UNC79, URI1, USP4, USP44, USP51, UVRAG, VASN, VGLL1, VIRMA, VPS8, VWA1, VWA5B1, VXN, WASHC2C, WDR17, WDR27, WDR35, WDR37, WDR45, WDR48, WDTC1, WIPI2, WNK3, WNT10A, WNT11, WNT6, WNT7A, XAGE2, XKR7, YEATS2, YIPF4, YPEL5, ZBTB46, ZDHHC13, ZDHHC14, ZDHHC19, ZFP3, ZFP92, ZFPM2, ZFTA, ZKSCAN7, ZMIZ1, ZNF117, ZNF133, ZNF135, ZNF157, ZNF229, ZNF248, ZNF251, ZNF257, ZNF274, ZNF285, ZNF300, ZNF302, ZNF311, ZNF334, ZNF33A, ZNF354C, ZNF418, ZNF471, ZNF502, ZNF503, ZNF507, ZNF512, ZNF568, ZNF572, ZNF608, ZNF623, ZNF660, ZNF662, ZNF667, ZNF677, ZNF716, ZNF717, ZNF726, ZNF727, ZNF75A, ZNF772, ZNF829, ZNF883, ZNF98, ZSCAN23, ZSWIM4, ZXDC, ZYG11A
